Paper: PMC8233835
Source: Rummagene, which extracts columns of genes from supplementary tables. Genes are given as human symbols even where the study used another organism, and not in the table's order.

Column: pharmaceutics-13-00892.nxml--Target
Caption: obtained from Bio-Rad CFX Manager software (Bio-Rad). Gene expression levels of the gene targets (**Table 1**)  Homo sapiens DNA primers used to amplify the mRNA expression of: efflux transporters such as P-glycoprotein (P-gp), breast cancer resistance protein (BCRP) and multidrug resistance proteins (MRPs; subfamily of the ATP-binding cassette (ABC) transporters); influx transporters such as Monocarboxylate transporter 1 (MCT1) and Glucose transporter 1 (GLUT1); large molecule receptors like the receptor for advanced glycation end products (RAGE), low-density lipoprotein receptor (LDLR) and related proteins (LRP1 and LRP8), Scavenger receptor class B type 1 (SCARB1) and transferrin receptor (T-RF), as well as junctional proteins Claudin-5 (CLDN5) and Occludin (OCLN): in the BLEC monolayer from the miniaturized and original in vitro BBB modelsABCB1ABCG2ABCC1ABCC4ABCC5SLC16A1SLC2A1AGERLDLRLRP1LRP8SCARB1T-fRCLDN5OCLNRPLP0
Genes (12): ABCG2, ABCC4, OCLN, LRP8, LDLR, SLC2A1, SCARB1, CLDN5, ABCC5, RPLP0, ABCB1, LRP1

Column: pharmaceutics-13-00892.nxml--Gene
Genes (15): ABCC1, CLDN5, SCARB1, RPLP0, AGER, LRP8, ABCB1, OCLN, ABCC4, SLC2A1, LDLR, LRP1, ABCC5, SLC16A1, ABCG2
